Source: Rummagene, which extracts columns of genes from supplementary tables. Genes are given as human symbols even where the study used another organism, and not in the table's order.

Genes (14): IL10, IL5, IL2, LIF, IL4, IL13, IL7, IL6, CCL2, IL18, TNF, VEGFA, IL17A, IL15
Column: fendo-13-1008923.nxml--Cytokine_concentrations_pg_mg_total_protein

Paper: PMC9772440
